Paper: PMC11049887
Source: Rummagene, which extracts columns of genes from supplementary tables. Genes are given as human symbols even where the study used another organism, and not in the table's order.

Column: genes-15-00495.nxml-Table_2-Gene_Symbol
Genes (9): GLMP NQO2 GSTT1 POMZP3 ERAP2 GSTM2 HBZ TMEM176A XYLT1

Column: genes-15-00495.nxml-Table_4-Gene_Symbol
Genes (9): TMEM176A LILRA3 PEX6 MYOM2 XYLT1 CFD ERAP2 NQO2 ANKDD1A

Column: genes-15-00495.nxml-Table_4-Probe_ID
Genes (9): XYLT1 CFD ERAP2 NQO2 MYOM2 TMEM176A NSG1 PEX6 ANKDD1A
